Gene lists read by software from the paper's tables and supplementary files (Rummagene). Names were converted to human gene symbols, whatever the organism studied; row order is not kept.

Genes (1499): HSD3B7, UBXN11, SPICE1, INSIG2, AK5, FGFBP3, CIBAR1, ALDH7A1, RPGRIP1L, AP1S1, PDP2, ABTB1, COMMD8, CEP128, GDPD3, KANK1, RNF139, KAT8, SH3TC1, ACTN1, TRIM67, ERAL1, TVP23A, BLOC1S1, RASEF, POLR3A, PPIL6, TP73, MRPS14, CKAP5, OGA, KLHL28, CSKMT, ALDOB, SPTY2D1, OXGR1, GPR108, CATIP, AP1M2, SLC2A7, RIOK1, ZNF185, ALDOC, SSR1, ADGRB2, GRB7, ILKAP, GASK1B, GIN1, ANKFN1, NAA20, MSX1, PES1, DPP3, ICMT, MRPL37, LRP11, STEAP3, ESS2, HERPUD1, RPIA, ANLN, EPCAM, TMEM203, SLC12A8, ISG20L2, GABARAPL2, PMPCB, PACRG, EIF3G, RASGRP3, TPH2, GPR161, TMPRSS15, RAB30, GEMIN7, ADGRG3, FAM110D, PPM1F, BARHL1, HTATSF1, STAB2, IAH1, CPAP, VAMP4, FCHO1, MGLL, CEP85L, NCAPD3, PEX13, RNF145, CYSLTR1, PLA2G4A, ZDHHC7, GIPC3, GTSF1, SPEF2, AKR1A1, UBXN1, TCERG1L, VPS13C, ACTA2, CDC25B, DENND10, TNK1, CLCN3, LRWD1, MIS18BP1, HMGCR, STX1A, CDYL2, CLTA, CYB5R4, SNX30, ZBTB10, DNAJB11, MIOX, SERAC1, STUM, KMT2C, RPAP1, PRSS12, SLC35B2, STRN3, XPNPEP1, GLRA3, EPB41L5, ACAD8, UPF2, ITGAL, PLCB3, DDX51, DHPS, CCDC93, TATDN1, FBXL7, FAM3C, HSD17B3, FBLIM1, AAR2, RSAD1, PUS7L, SLC26A3, TRMT1L, MRPS22, MATCAP1, RND3, NUP160, TH, XKR3, TUBA8, AGBL2, MYEF2, MRM2, SLC22A3, MAN2B1, APBA1, HPS3, ATP11B, INTS7, RPL7L1, CFAP184, ERCC6L, DPH7, UBIAD1, UHMK1, ACTR10, C12orf56, F2RL3, FOXI1, MFNG, PRODH2, FZD4, EYA3, XRCC5, NOPCHAP1, ANKRD34B, DKK2, SARS2, CCNF, COG8, CFAP46, VASH1, SCRN3, LARP4B, CHRAC1, GOLGB1, IFRD1, CAMK2B, STK17B, CWF19L2, RFXAP, COL20A1, PEX7, ELMO3, CUTA, CACYBP, REST, PI4K2A, METAP1D, ST6GALNAC4, ABCC9, FAM89A, MICOS13, MYG1, MRPS21, RMND5B, HLX, OS9, CCDC61, H1-8, ASPHD2, RRAGD, RPRD1B, TMPO, LAMTOR3, MYOZ3, B4GALT2, DHDH, WDHD1, NID2, POLR3B, SARAF, C6orf136, CPAMD8, DNALI1, CEP41, CLTRN, PSMF1, RBBP7, KCNK17, RHBG, ABCB4, KIF20B, COL4A6, MLST8, CNTNAP5, CGREF1, SLITRK1, HPS5, MAPRE1, ROR1, ITGA10, YIPF5, DENND5A, ARHGAP1, MBLAC1, SLC27A5, ECE1, AEBP2, RAB35, MRPL48, GALNT14, RFX1, DUS4L, ACER2, CHSY1, SQSTM1, KIF21B, MSANTD1, DNAJC28, LDHD, GNL2, GLB1, NUP98, EFNB1, KEL, RTN3, MRPS18B, SLC9A9, ZCCHC10, RRN3, FAM110B, PRPF6, GTF3C2, SNORC, TMED9, PLIN2, KIAA0232, IGF2BP3, ZNF704, CLK4, NANOS3, FZD10, POLD2, KIF1C, ARL3, TBC1D13, SCAP, CEP68, RNF5, ATP6V1B2, AXL, CCDC80, BCKDHA, MATN2, ENDOV, PIGC, CALML4, NUP37, OR13J1, FNTA, PNPLA7, CIP2A, FAM234A, TAFA5, TMPRSS13, FNIP1, PARP2, SKIC3, TPM3, KHK, RDH5, MLLT3, CASTOR2, ZNF514, KTI12, ABCG1, TAF2, CNOT1, CPB2, ZFP36, METTL9, MOB4, FBXL15, SF3B5, METTL21A, WDR19, TXNDC9, DRC12, AURKA, RAB3B, ECE2, TPPP, DUSP21, NSFL1C, HYLS1, C10orf53, PSPC1, FAHD1, CPED1, ATP4B, METTL4, RFX5, PAPSS2, ANGPT2, DHRSX, TP63, TPRG1L, DTNA, ALG13, GRAMD1A, TMOD1, SNRPD3, PEA15, GOT2, TTLL12, ANKRD6, GNPDA1, BEST2, MTMR10, HEG1, UBE2J1, TAB2, KRI1, ESD, CCDC51, ARL5A, MTMR1, PNPO, CRNKL1, OVOL3, ADRA2B, ARHGDIG, PDCD2, DKC1, SCARA3, MAMDC2, ANAPC10, LPGAT1, SOCS2, TMEM216, PADI2, TXNDC15, RPL32, DDX43, ASPA, METTL25B, LGALS3, FAIM, PKN2, CD302, HSP90B1, ZNF598, RPL13, FRMD1, LRTM1, INTS2, LTBP4, FCHSD1, PLA2G15, EBP, NOD2, GET1, DRG2, COQ3, GCHFR, ARIH1, SPG11, GRIN2D, MRPL11, CYP8B1, DIAPH3, SNTB2, TRAF3IP2, ATXN2, GNL3, CHTF18, ANAPC13, CREBL2, WLS, ZNF711, GALNT3, EDA, NCBP3, DDTL, D2HGDH, HEATR5B, EPHA7, NUAK2, PDE6H, ANKRD46, NCBP2, GTF2H3, OTOG, RNFT1, TXNDC5, TBX5, OTUD3, KPNA5, DCUN1D4, MED15, NICN1, FERMT1, PDXDC1, PTPA, MAD2L1, KLHL12, CUEDC1, RPAIN, TUT7, MIA3, KPNA1, MCM10, ADNP2, FDPS, CCDC163, COMMD2, MPZL3, AP4E1, CDH11, RGS19, GALNT7, FOXL1, STK16, ODAD2, MRTO4, ANKRD2, CYP17A1, RGS11, PFKFB3, SDE2, PPBP, CCSER1, STAMBPL1, EDARADD, CTRL, OTULIN, SLC35B4, SGMS1, ITPKC, ENTHD1, POLR2M, MFSD12, EPO, SCN3B, C8G, RBL2, SLC7A9, NPM1, VWDE, ALDH1L2, IFT88, HBS1L, VEGFC, ASZ1, DYTN, FEZF2, COPG2, HECTD2, BRINP2, TRAPPC3, COL4A5, MED21, FDFT1, SCO1, MAP2K7, TP53, DARS2, ATG5, KIF19, RNF185, EFHB, RIOX2, GTF2H5, THAP6, CFAP206, ATP1B4, SREK1, TNKS2, CIAO2A, EDEM2, ZBTB33, CCDC50, HAUS8, EHD4, RIC3, CD46, STEAP2, NMRK1, CASD1, GPR135, RPS6KC1, CCKAR, UCK1, ANXA9, WEE1, PSMC3IP, IL17RA, ZDHHC17, OTOR, CFLAR, FGF5, RGS9BP, CNPY2, NOX5, FIS1, PIN1, ANKS4B, VSTM5, CDK5RAP1, CWC25, YJU2B, TMIGD1, SLC35C1, TBC1D2, KCNB1, DPYSL4, TRAF3, TMEM81, ZNF512B, NOSIP, BUD31, TPX2, AMDHD2, TG, NIN, SFSWAP, HEBP2, MTCL1, SGSM2, MOXD1, HAO1, PSAPL1, MCUB, CCDC12, C1orf146, CXCR1, SLC6A4, CLRN3, PRKD1, PHOSPHO2, EIF4A3, EGLN2, RTF2, SRRM1, GLOD4, MOCS1, CD6, STX7, MEGF8, CEACAM18, TIMELESS, CRYZ, KIF2C, SMC1B, PLS1, FBXW9, UBE2D1, TXNL4B, DSC1, COX15, TRAK2, OXNAD1, SPNS1, PLAG1, TIMM22, TMEM91, MRPS28, ALDH5A1, CCDC81, AVEN, DDX54, TULP3, DAPK1, MCAT, MFSD6, SELENBP1, RBM27, RPL27A, IPPK, WDR4, POLR3C, PSMD10, PGM2L1, HSPA9, RPS6KL1, CRHR2, USP19, P3H1, CCDC186, FLNA, NDUFS7, FOXA1, SOD1, FRK, FHIP2B, ANAPC11, LHX3, PTPRH, SAMD4B, DNAH1, CAD, PSMA5, CCDC137, CBX8, F7, LUC7L2, FCF1, KATNA1, SLC19A3, VCPIP1, ABCA7, DDX24, MATN4, NFIL3, RCAN1, TSEN2, GGPS1, MCCC1, FBXO10, IL2RB, CNTFR, RNF216, RRP36, ALDH8A1, ZFYVE28, DAD1, DENND2D, GPR176, SGF29, GFOD2, STK36, TMPRSS4, PLRG1, TLN2, GPR146, RAC2, SYT4, MLEC, NSD3, RAPGEF1, RPS6KA5, DDRGK1, GEMIN4, PARP9, TUBE1, PDE12, RTN4, CCDC32, SENP6, SMTNL2, ESPL1, RPL10L, TONSL, SPAST, KCNE4, SUPV3L1, ALG1, BOLA3, ESF1, PLEKHG1, BLVRA, ZCCHC8, MAD2L1BP, OTUB2, TMEM178A, DNAJC19, RASSF9, NHLRC1, PEBP1, CLASP2, ADRB3, SFT2D2, FUCA2, GCNT7, RXFP2, IL1RAPL2, CENPT, CCNQ, GPR82, MCM6, SH3RF3, ANKDD1A, HHAT, PENK, RHOQ, DAND5, TEN1, PFKFB2, SART1, EGLN3, RNF175, IGF2, FRAS1, LHX5, NRDE2, MGA, SIRT6, GDF11, KCTD13, ALDH1A1, AARS2, GPR171, MPHOSPH6, PNPT1, ETFBKMT, PAFAH1B2, APLP1, VPS35, AP3D1, POLH, NIPA1, HTRA4, BCAS2, WDR17, DAW1, VPS8, MRPL10, INPP4B, EFTUD2, GGA2, ADRA1D, NEK11, ARCN1, TMEM119, PPCDC, ILF2, RPS7, GEMIN8, EDAR, RMDN3, WTAP, PSMC2, SLC12A6, PLA2G7, BFAR, ZCCHC7, IRAK1BP1, SPCS2, PER3, GABRG1, KCTD17, RNF19B, RASA2, CD5L, MDK, ABCE1, SLC26A5, MAP3K13, STEEP1, ISY1, TEC, DNTTIP1, RPP38, METTL18, ERO1B, ERLIN2, NOX4, LRRC45, MRPS5, APPL1, METTL14, PRMT3, LAMC3, FRMD3, DERL2, TAF5L, LIG1, HAUS4, WNT16, THOC6, B4GALT1, CADPS2, ZMAT2, TAF6L, PKD1, EIF3CL, INTS3, TIMMDC1, FAM168B, RADIL, DUT, ABHD12B, DCAF6, HDAC3, RPL14, PTGFRN, IL34, TM9SF2, GMPPB, SLC35F4, CTSZ, ELP3, QRSL1, NAGA, DUSP10, CPSF1, TMC8, HP1BP3, ARFGEF1, CRYL1, SLC35G6, INO80B, SLC25A34, SMNDC1, PAG1, LBH, CHRM4, SPHKAP, SF3B3, CA7, GPR132, BDH1, RGP1, WDR18, SPATA20, GAS2L1, HSPA12B, MAML1, NCBP1, PIP4P2, CLTB, RAD23B, EIF3D, MOS, CALCB, TTK, ELANE, SF3B4, ST8SIA1, EXOC3, UBAP1, TBX19, MSH4, HGS, ZNRF4, RASA3, NEUROG1, MAPKAPK2, NNT, TMEM231, ANGPT4, GDF3, PHACTR2, DACT1, FAM151B, CNN2, POU2F3, AK2, ASTN1, CMPK1, BRCC3, SRPX2, CHIC2, PAK5, EID3, POF1B, THNSL1, MGME1, FAM86B2, HAGH, SPRYD4, NANOS2, HLCS, EFNA4, ZFP2, RSPRY1, SLC35A1, MYO1B, HMGXB4, MOSPD3, FXR2, AREL1, VARS2, EVA1A, CASP8, FIBP, KLHL23, GCFC2, SRA1, TAMM41, ATP2B4, NEK10, CUTC, SYNM, KIFC1, ESRRA, GTF2F1, ABCA2, SEBOX, ATL1, ZBTB25, NFATC2IP, DHX30, MSTO1, NELFB, ENTPD6, KIN, PDE11A, ADGRF3, CEP97, CORO2B, SFXN2, CEP43, ZNF414, GALNT9, CD79B, TOP3B, WDR1, PPP1R3C, SIMC1, DGKB, SLC25A17, PDE6D, LGALS4, SESN1, SLC9D1, DICER1, PFDN6, IFT140, SRRD, THOC1, PHF19, SLC2A9, ENDOU, NHSL2, HGH1, CEP85, RBM42, MMP25, PRPF3, FANCE, GPNMB, DGLUCY, CRPPA, CD68, NOB1, DYNC1I1, ADGRL4, LHFPL1, WNT11, AGR2, PNPLA4, SUMO4, ROPN1L, SPP2, DNAI1, SLC5A4, DISP3, USP16, MYSM1, ADAM28, UMOD, SLC26A1, MALSU1, PATZ1, SKIL, PGAP1, RBPJL, DNAH9, KCNC2, TPP2, TMED2, JMJD8, PSMB9, SLC38A2, RAD9A, UTP11, KDM5A, RRP1B, MTHFR, FBP2, ZRANB3, RPS20, SLC1A5, NIFK, MBOAT1, ORC1, PHYH, COPS5, MAP4K2, PLA2G1B, ALG14, PRPSAP2, HADH, IQGAP2, DRP2, KIFC2, ATP6V0B, LRRC3B, GMPR2, PKDCC, RASSF3, QRICH2, NAALADL2, SFRP2, HEATR1, ADPGK, PLEKHH1, ACAT2, GCOM1, CHCHD5, YARS1, GLDN, CNDP2, SAP30BP, ELP5, TBL1XR1, ANKRD61, CDO1, UNC45B, PTPN11, HIGD1A, ZNF408, SHCBP1, MTIF2, ELP6, PIAS2, MTTP, SYK, NOP56, ZFYVE27, AREG, SLAIN2, GCH1, CYP27C1, GEMIN6, HMMR, CLPB, IRF6, POLR3GL, TDRD3, FMNL3, VSTM2L, DHX8, DDO, NKX3-1, TOE1, KIF18A, VPS33B, EOLA1, ERI2, BBS1, CLXN, EIF4A1, SFI1, RMDN2, KCNK15, ELMOD2, ABCD3, PIPOX, APBB3, DOCK11, ADAT1, RUNX2, FOXP4, NAGLU, CCNO, SMG5, SYT12, ZBTB12, TMEM144, FOLH1, NUP85, PPID, FRS2, MKKS, KSR2, ARHGEF37, EIF5B, ZBTB41, ATP7A, PI16, CEP57, LATS1, SPCS3, SPATA2L, NFS1, CENPL, SMG9, GPX3, SLC38A7, KPNB1, TYW5, ZZEF1, LIPT2, MRAS, SDHD, SON, MTX3, AAMDC, CDC16, PLOD2, TMEM129, HACD4, GDF9, KATNB1, H2AZ1, STK25, PELI3, ITLN1, CYP4B1, VPS52, TTC27, HIRIP3, PPP1R3E, PLD3, PHF5A, WDR7, CENPV, RCOR1, KIF17, EXOC8, TBX20, VSTM2A, FLNB, LAMC1, TCF23, TMED6, SNRNP40, AVL9, HELLS, RBBP6, DNAJC2, TLCD4, RBM12B, PMPCA, NCKAP5L, CEP120, TATDN3, PPM1E, PLK3, LMBRD2, CXCR3, SLC6A8, VTCN1, DMWD, TRMT1, PIWIL1, GTSE1, IQCB1, RRS1, MRE11, PAK1IP1, RAD9B, DCTN5, LSAMP, DEPDC5, OCIAD1, AOC2, DDX31, EXOC6, EIF4H, CYP26C1, MEAK7, HRH1, COMMD7, HAS1, ENKUR, PLA2G6, PIGK, PEX6, SRSF4, INTS14, SMCHD1, PRAF2, FAM3A, PRDM15, FSIP1, OPA1, VRK1, ODC1, KNL1, HENMT1, OPN1SW, SQOR, METTL6, ASCC3, CDC42BPB, NOLC1, NUDT22, IAPP, ZC4H2, ARL2BP, EPB41L4B, WDR45B, BACE2, HOOK3, AASS, THOC5, KATNAL1, FAM43A, TDRD5, DTX3L, MRPL53, MYBBP1A, SLC25A37, SREBF1, RMI1, TIPRL, DNAH10, ARHGEF15, RTCA, SCX, WWC2, SLC28A2, GALNT15, LIMK2, CFI, CCDC92, CHST11, ROBO4, MDFIC, RNF215, NUDT19, ING2, REXO2, NUSAP1, TANGO2, HTR2A, GAL3ST4, GTF3C5, LRRC31, ITGA8, PANX3, GTF2H2, KIF16B, NRIP3, HARS2, PTP4A1, DNASE2, WBP11, IL12RB2, NEK2, WDR55, NOL9, SDC3, SUGCT, MSANTD4, NDUFB10, MCM3, SUGT1, HEXIM1, GTF2E2, ARL5B, RCHY1, NRN1, STK38L, GPR152, CCDC24, MRPS15, NOL8, TTC39A, DLD, POGLUT1, ASB4, CCDC66, IDNK, ACER1, LRRC18, PLEK, UBA1, ZAR1, PELP1, IQGAP3, CRTC3, TUBA1A, BSX, DIMT1, ATP7B, GAMT, KCNV1, CRCP, RORC, PRSS22, THOP1, ADAMTS3, DTL, RCBTB2, RNF114, PRXL2B, CPLX4, PDE6A, CYB561D1, BIRC3, WNT8A, RET, FGF17, STS, PTH2R, TMEM169, DBF4, TNR, CEP162, POP1, DOP1A, KIF27, GAREM1, PIKFYVE, STOX1, FLRT3, SNRPD1, HOGA1, RIPOR1, MGST1, CTR9, C12orf43, PIGU, ECI1, VGLL3, PDZD8, GNPDA2, PGBD5, DNAJB13, HPS1, BKGD, DUS1L, SPSB2, OTC, CNR2, IGHMBP2, TRMT10B, FAM135B, KMO, SNRNP25, NAGS, SLC8B1, RETREG1, ITGB6, NEDD4L, ILF3, RTEL1, NPC1L1, EHMT2, THOC7, ANKRD34A, FANCA, NSL1, SLU7, NKX6-2, CHRND, FOXP3, ZBTB11, TSFM, RNF217, PHF12, RCE1, HSPA12A, ARNT2, CREBZF, LACTB2, DOCK4, VSX1, PDE1B, PRKAB2, EZH2, FGF13, TOP2B, DIAPH2, SHF, RP2, WDR89, QSOX1, ANKRD34C, DMAP1, HOXB2, ABLIM1, PCF11, CYP46A1, C6, MYO18B, CYP1B1, MAD1L1, GDA, PPAT, WDR35, OTUD4, UNC79, PTPN4, ENTPD4, VPS37C, P2RY13, DIS3L, UTP20, EPM2A, RPL15, IRF5, MAT2B, PER1, ZNF697, STX12, LSM7, DLGAP5, RGS2, ASCC1, PMF1, KCNMB3, VGLL1, TMEM242, PSPH, UBR2, BANP, TFEC, INTS4, MAP4K1, TSTD2, RFX2, CUL7, KDF1, SLC39A14, KARS1, CYRIA, AGAP9, KCNS1, SPA17, WNT3, SLC12A4, RBM28, SH3TC2, CDK1, ABCG5, RRP12, DISP1, LRTOMT, NONO, EBI3, GALNT16, MARK1, CHEK1, THSD4, APPBP2, LRRC28, CLCN4, XBP1, CAPN2, PIM2, MAPK8IP1, EXTL1, STX6, ECHDC2, LYPD6, FYRD1, TMEM254, TCHH, LAMA1, ORMDL1, NUDT9, DSCC1, RPL3L, ZC3H11A, PRDM6, STK4, BAG1, TEKT1, MTG2, TMEM45A, ACADL, ENPP7
Column: pone.0258193.s004.xlsx-CNV_Probe_Info-Gene_Symbol
Caption: both because probe sequences can be intergenic and genes are represented by multiple probes (**S1 Table**)  Gene probe information.(XLSX)  Click here for additional data file

Paper: PMC8496808
